Paper: PMC11719911
Gene lists read by software from the paper's tables and supplementary files (Rummagene). Names were converted to human gene symbols, whatever the organism studied; row order is not kept.

Column: ijms-26-00127.nxml-Table_2-Protein_Gene_mRNA
Genes (9): MUC1 CDCA3 GFRA1 MTDH FBXW7 ANLN MMP11 KIF4A ATG7
